Gene lists read by software from the paper's tables and supplementary files (Rummagene). Names were converted to human gene symbols, whatever the organism studied; row order is not kept.

Genes (1302): ABAT, ABCA5, ABCC9, ABHD3, ABR, ACER3, ACKR3, ACTA2, ACYP2, ADAMTS12, ADAMTS6, ADAMTSL1, ADCY9, ADGRB3, ADGRL2, ADGRV1, AFF1, AFF3, AFG1L, AGO3, AGPAT3, AGRN, AHCYL2, AK4, AKAP10, AKAP13, AKAP9, AKT3, AMFR, AMPH, ANAPC10, ANGPTL1, ANKRD13C, ANKRD6, ANKS1B, ANKUB1, ANO2, ANOS1, ANTXR1, ANTXR2, AOAH, AOPEP, AP3B1, AP4S1, APC, APIP, APOLD1, APPBP2, ARB2A, ARHGAP12, ARHGAP32, ARHGAP35, ARHGAP5, ARHGEF17, ARHGEF26, ARHGEF40, ARID2, ARID4A, ARID5B, ARK2C, ARMC9, ARMCX3, ARMCX5-GPRASP2, ARMH4, ARNT2, ASAP3, ASCC3, ASH1L, ASIC2, ASTN1, ASXL1, ASXL3, ATAD2B, ATE1, ATF6, ATL1, ATOSA, ATP11B, ATP2B4, ATP6V1H, ATP7A, ATP9A, ATP9B, ATRNL1, ATXN7, ATXN7L1, AUTS2, AVL9, B3GALT5, B4GALNT4, BABAM2, BACH2, BAZ2B, BBS9, BBX, BCAR3, BCL2, BCL2L14, BCL9, BCLAF3, BCR, BEND7, BICC1, BIRC6, BLTP1, BMPR1A, BMPR1B, BMPR2, BOC, BRAF, BRD10, BTBD9, C14orf132, C1orf198, C6orf118, CA2, CA8, CACNB4, CACNG4, CACNG7, CADM4, CAMK1D, CAMKMT, CAPN7, CAPS2, CARMIL1, CASD1, CCDC146, CCDC191, CCDC196, CCDC30, CCDC7, CCDC80, CCDC81, CCDC91, CCDC92, CCNH, CCNJL, CD46, CD47, CD99, CDC14A, CDC14B, CDH10, CDH11, CDH2, CDH23, CDH4, CDH8, CDK14, CDK17, CDK19, CDK6, CDKL3, CDKN1A, CDON, CELF2, CELSR2, CEP112, CEP85L, CERCAM, CERS4, CFAP221, CFAP300, CFAP44, CFAP47, CFAP54, CFAP92, CHD2, CHD9, CHRDL1, CHST15, CLEC2D, CLHC1, CLIC2, CLIP1, CLIP4, CLK4, CLRN1, CLVS1, CMKLR2, CNIH3, CNKSR2, CNOT2, CNOT6L, CNR1, COG6, COL18A1, COL26A1, COL4A5, COL4A6, COL5A2, COL6A1, COL9A1, COLQ, COP1, CP, CPNE8, CRADD, CRB1, CRB2, CREBBP, CRISPLD1, CROT, CRPPA, CRTC3, CSPG5, CSRNP3, CSTPP1, CTNNA1, CTNND2, CTXND1, CUBN, CUEDC1, CUL3, CXCR4, CXXC4, CYP26B1, CYP27C1, CYP46A1, CYP7B1, CYRIA, CYTH3, DAAM2, DAB1, DACH1, DBX2, DCAF5, DCDC1, DCLK2, DDAH1, DDR1, DDX3Y, DECR1, DENND11, DENND1B, DENND4C, DENND5B, DET1, DGKI, DHRS3, DIP2A, DIS3L2, DISP1, DIXDC1, DKK3, DLG1, DLG5, DLGAP1, DLGAP4, DMD, DMWD, DNAAF11, DNAAF9, DNAH14, DNAI1, DNAI4, DNAJC1, DNAJC24, DNAJC6, DNASE1, DNMT3A, DOCK5, DOCK7, DOK6, DOP1A, DPF1, DPY19L1, DPY19L2, DPY19L4, DRC11, DRC8, DRC9, DSCAM, DTX4, DUOX1, DYNC2LI1, DYRK1A, E2F5, EAF2, EBF4, EDNRB, EEPD1, EFCAB13, EFCAB6, EFCC1, EFNB2, EFR3B, EIF4E3, EIF4G3, ELFN1, ELK3, ELMO1, ELOVL2, ELOVL6, ELP4, EMC10, EMID1, EML5, ENKUR, ENPP2, EPB41L3, EPCIP, EPHA3, EPHA4, EPHB1, EPHB2, EPM2A, EPM2AIP1, EPS8, ERBB2, ERBB4, ERBIN, ERC1, ERCC6L2, ERRFI1, ETNK1, ETV1, ETV6, EVA1A, EVI2B, EVI5, EXOC1, EXOC4, EXOC6, EXOC6B, EXTL2, EYS, FAM110B, FAM13A, FAM13C, FAM151B, FAM168A, FAM169A, FAM181A, FAM181B, FAM184A, FAM20A, FAM227A, FAM227B, FAM228B, FAM229B, FAM89A, FARS2, FAT3, FAT4, FBN2, FBN3, FBXL13, FBXL14, FBXL17, FBXL20, FBXO16, FBXO32, FBXO42, FBXW8, FER, FGD4, FGF13, FGFBP3, FGFR2, FGFR3, FGGY, FIGN, FLRT3, FNDC3A, FNDC3B, FNIP1, FOLH1, FOXK1, FOXO1, FOXP1, FOXP2, FRAS1, FRMD3, FRMD4B, FRRS1, FRS2, FRY, FRYL, FRZB, FSIP1, FUT8, FUT9, FXYD6, FZD10, FZD2, FZD3, GABBR1, GABRG3, GALNT16, GALNTL6, GAS1, GATAD2B, GBF1, GDF3, GFRA1, GLI2, GLI3, GLIPR1L1, GNAL, GNAQ, GNG11, GNG12, GNS, GOLM2, GPATCH2, GPATCH8, GPC4, GPC6, GPHN, GPM6A, GPM6B, GPR107, GPR161, GPR173, GREB1, GRID2, GRIP1, GRIP2, GRK3, GRM5, GSK3B, GTF2IRD1, GULP1, GYG2, H6PD, HDAC7, HDAC8, HDAC9, HEATR5A, HECTD2, HECW2, HERC2, HERC4, HES1, HES5, HFM1, HGSNAT, HIBCH, HIP1, HIPK2, HIVEP1, HIVEP2, HNRNPLL, HOXB3, HOXD3, HS2ST1, HS3ST3A1, HS3ST3B1, HS6ST1, HS6ST2, HS6ST3, HSPA4L, HSPG2, HVCN1, IBTK, ID3, ID4, IFI16, IFT43, IFT80, IFT81, IFT88, IGDCC3, IGFBP2, IKZF2, IKZF4, IL17RD, IL3RA, IL6ST, ILDR2, IMMP1L, IMMP2L, INO80D, INPP4B, INSYN2B, INTS6, INTS6L, INTU, IQCK, IRAK1BP1, IRF2, ITCH, ITFG2, ITGA2, ITGB8, ITPKB, ITSN1, ITSN2, JAK1, JAM2, JAZF1, KAT2B, KAT6A, KAT6B, KATNIP, KCNC1, KCNH8, KCNIP4, KCNK10, KCNK2, KCNMB4, KCNN3, KCTD1, KDM3A, KDM5D, KIAA0825, KIAA1217, KIAA1328, KIAA1549L, KIAA1958, KIF13A, KIF16B, KIF1B, KIF21A, KIF26B, KIRREL1, KIT, KLF12, KLHDC10, KLHDC8A, KLHL28, KLHL7, KMT2C, KMT2E, KMT5B, KPNA5, KRCC1, KREMEN1, LAMA1, LAMA4, LAMB2, LATS2, LDAH, LDLRAD3, LEMD3, LGI4, LGR4, LGR5, LHFPL6, LIMCH1, LINS1, LIPA, LIPG, LIPI, LIX1, LIX1L, LMF1, LMNA, LMO3, LNPEP, LONP2, LOXL3, LPAR4, LPGAT1, LRCH1, LRCH3, LRIG1, LRIG2, LRP1, LRP12, LRP5, LRP6, LRRC1, LRRC17, LRRC27, LRRC37A3, LRRC4B, LRRC7, LRRIQ1, LRRN1, LRRN3, LSAMP, LTBP1, LTBP3, LTBP4, LUM, LYPLAL1, LYRM2, LYSMD3, MAF, MAGED1, MAGED2, MAML2, MAMLD1, MAN1A1, MAN1A2, MAP2K4, MAP2K6, MAP3K1, MAP3K20, MAP7, MAPK10, MAPK4, MARCKS, MARK1, MASP1, MBD5, MBNL1, MBNL2, MBOAT1, MCC, MDFIC, MDM2, ME3, MECOM, MED27, MEF2A, MEF2C, MEGF10, MEGF9, MEIS1, MEIS3, MERTK, MEST, METTL15, MFSD2A, MGAM, MGAT3, MGMT, MIB1, MIGA1, MINDY3, MKLN1, MKRN3, MLLT10, MLLT3, MMRN1, MNAT1, MNS1, MOB1B, MOB3B, MOK, MON2, MOXD1, MPDZ, MPPED2, MRC2, MRTFA, MRTFB, MSH3, MSI1, MSI2, MSRA, MSRB3, MTA3, MTHFD2L, MTSS1, MTTP, MUSTN1, MVB12B, MXD4, MYCN, MYO1E, MYSM1, N4BP2, NAALADL2, NACC2, NAV2, NBAS, NCALD, NCKAP5, NCOA2, NCSTN, NDFIP1, NDFIP2, NDN, NDNF, NDST4, NECTIN3, NEDD4, NELL2, NEO1, NES, NF1, NFAT5, NFKB1, NHSL1, NHSL2, NIPBL, NKAIN2, NKAIN3, NKD1, NLGN2, NLGN4Y, NME7, NOL4L, NOTCH1, NOTCH3, NOVA1, NOX4, NPAS3, NR2F1, NR2F2, NRARP, NTN1, NTN4, NTNG1, NTRK2, NUBPL, NUMB, NXN, ODF2L, OPRK1, ORC5, OSBPL1A, OSBPL6, OTUD7A, OXCT1, P4HA1, PABPC5, PACRG, PACS1, PAIP2B, PAK3, PALLD, PALS1, PAN3, PARD3, PARD3B, PARP11, PARVA, PATJ, PAX3, PAX6, PAX7, PCBD2, PCCA, PCDH11X, PCDH11Y, PCDH17, PCDH18, PCDH19, PCDH7, PCDH8, PCGF5, PCNX1, PCYOX1, PDCD4, PDE10A, PDE1A, PDE3A, PDE4B, PDE4D, PDE5A, PDE8B, PDE9A, PDGFC, PDHX, PDLIM1, PDLIM3, PDLIM5, PDS5B, PEG3, PGAP1, PHC3, PHF20L1, PHF21A, PHF21B, PHLPP1, PHYHIPL, PHYKPL, PIAS1, PIBF1, PICALM, PIEZO2, PIGM, PIGN, PIK3C2B, PIK3R1, PIK3R3, PITX2, PKD2, PKNOX2, PLAG1, PLAGL1, PLCE1, PLCG2, PLCH1, PLEKHA2, PLEKHA4, PLEKHA7, PLEKHG1, PLEKHG4B, PLK2, PLP1, PLPP3, PLPPR3, PLXDC2, PLXNB2, PMEPA1, PODN, POLI, POLK, PON2, POPDC1, POR, POU3F2, POU3F3, PPM1K, PPP1R12A, PPP2R2B, PPP3CB, PPP6R2, PRCP, PRDM1, PRDM11, PRDM12, PRDM13, PRDM16, PRDM5, PRDM8, PREX1, PREX2, PRH1, PRIMA1, PRKAA2, PRKACB, PRKAR1A, PRKD1, PRKN, PRMT8, PROX1, PRPSAP1, PRRX1, PRSS23, PRSS35, PRXL2A, PTBP2, PTCH1, PTCHD4, PTEN, PTOV1, PTPN12, PTPN13, PTPN14, PTPRA, PTPRD, PTPRJ, PTPRK, PTPRM, PTPRN2, PTPRZ1, PURB, PURG, PWWP2A, PXDN, PYGO1, QKI, QRICH2, RAB11FIP3, RAB28, RAB30, RAB31, RAB3C, RAB6A, RABGAP1, RABGEF1, RABL2A, RAD9A, RAI1, RAI14, RALGAPA1, RALGPS2, RAPGEF2, RARB, RARRES2, RASA1, RASA3, RASAL2, RASSF2, RAVER2, RB1, RBM20, RBM5, RBMS2, RBP2, RBPMS2, RCOR1, RCOR3, REST, REV3L, RFTN2, RFX2, RFX3, RFX4, RFX7, RGMA, RGS20, RHOBTB3, RHOT1, RIN2, RING1, RMDN2, RNF111, RNF13, RNF130, RNF146, RNF150, RNF157, RNF169, RNF19A, RNF213, ROBO1, ROBO2, ROCK2, RPAP2, RREB1, RSPH3, RSRC1, RYK, S1PR1, SALL1, SALL2, SAMD4A, SAMTOR, SANBR, SARM1, SAT1, SAXO2, SBF2, SCAF8, SCD5, SCP2, SCRG1, SCRN1, SCRN3, SCUBE2, SCUBE3, SDC2, SDCCAG8, SDK1, SDK2, SEC22A, SEC24B, SECISBP2L, SEMA4B, SEMA5B, SENP7, SERTAD2, SESN3, SETBP1, SETD7, SFRP2, SFXN5, SGCE, SGK3, SGSM2, SH3BGRL, SH3GL2, SH3YL1, SHC3, SHLD1, SHOC1, SHPRH, SHROOM3, SHROOM4, SIK2, SIPA1L1, SIPA1L2, SIPA1L3, SKAP2, SLAIN1, SLC13A3, SLC15A2, SLC16A9, SLC18B1, SLC1A2, SLC1A3, SLC22A23, SLC25A12, SLC25A21, SLC25A26, SLC25A43, SLC2A1, SLC2A10, SLC2A11, SLC30A10, SLC30A7, SLC35D1, SLC35F1, SLC35G2, SLC44A5, SLC45A3, SLC4A4, SLC5A3, SLC60A2, SLC6A16, SLCO3A1, SLITRK2, SMAD1, SMAD3, SMAD6, SMARCA1, SMARCD3, SMOC1, SMURF1, SMURF2, SMYD2, SNRPN, SNX13, SNX14, SNX24, SNX9, SOBP, SOCS2, SOCS6, SORT1, SOX1, SOX13, SOX21, SOX3, SOX5, SOX6, SOX9, SPAG16, SPAG17, SPARC, SPATA13, SPATA17, SPATA6, SPATA7, SPATS2L, SPESP1, SPG11, SPIRE1, SPMIP4, SPOCK1, SPOPL, SPPL3, SPRED1, SPRED2, SPRY2, SRGAP1, SRGAP3, SRPK2, SS18, SSBP2, SSH2, SSX2IP, ST6GAL2, ST6GALNAC3, ST6GALNAC5, ST7L, ST8SIA1, STAMBPL1, STARD13, STAT3, STAU2, STK3, STK33, STK39, STON1, STON1-GTF2A1L, STOX2, STRN3, STX8, STXBP3, STXBP4, STXBP5L, SUCLG2, SUFU, SUGCT, SUMF1, SUPT20H, SUSD1, SVIL, SYBU, SYNE1, SYNGR1, SYT10, SYT17, SYTL2, TAB2, TACR1, TACR3, TAFA4, TANC1, TANC2, TANGO6, TBC1D12, TBC1D19, TBC1D30, TBC1D32, TBCK, TBL1Y, TCEAL9, TCF4, TCF7L1, TCF7L2, TCTN1, TDRD3, TDRP, TEAD3, TENM2, TENM3, TENM4, TENT2, TET2, TEX22, TEX9, TFDP2, TGFB2, TGFBR3, THBS1, THBS4, TIAM2, TLE1, TLE4, TLK1, TMBIM4, TMCC1, TMEM117, TMEM131, TMEM132C, TMEM135, TMEM161B, TMEM164, TMEM169, TMEM178B, TMEM232, TMEM45A, TMEM47, TMEM63A, TMEM65, TMEM67, TMEM91, TMLHE, TMTC1, TNFRSF10D, TNFRSF25, TNIK, TNKS, TNRC18, TNRC6A, TNRC6B, TNRC6C, TOGARAM1, TOM1L2, TOX, TOX3, TP53I11, TP53INP1, TRA2A, TRAK1, TRAPPC9, TRERF1, TRIB2, TRIM2, TRIM24, TRIM44, TRIM67, TRIP12, TRIQK, TRIT1, TRPC4, TRPS1, TSC22D1, TSC22D2, TSHZ1, TSHZ2, TSPAN11, TSPAN12, TSPAN14, TSPAN15, TSPAN18, TTBK2, TTC13, TTC14, TTC21B, TTC23L, TTC28, TTC39C, TTC8, TTLL11, TTYH1, TTYH2, TUBE1, TXNIP, TXNRD3, UBE2E1, UBE2E3, UBE2W, UBR1, UBR2, UBR3, UBR5, UGGT2, ULK4, UMAD1, UNC80, USP25, USP32, USP34, USP47, USP54, UST, UTRN, UTY, VANGL2, VCAM1, VCAN, VEGFC, VEPH1, VGLL4, VIM, VPS13B, VPS13D, VPS35L, VPS37B, VPS50, VPS54, VPS8, VSIG10, VSTM4, VTI1A, VWA3B, VWC2L, WASF3, WDR19, WDR26, WDR47, WDR49, WDR70, WDR86, WHRN, WIPF2, WLS, WNT5A, WNT5B, WNT7A, WNT7B, WSB1, WWC1, WWC2, XKR6, XPR1, XYLT1, YAP1, ZBTB16, ZBTB20, ZC3H12B, ZDHHC15, ZDHHC2, ZDHHC21, ZEB1, ZEB2, ZFAND3, ZFAND6, ZFHX3, ZFHX4, ZFP14, ZFP36L1, ZFP36L2, ZFY, ZFYVE16, ZHX1, ZHX2, ZKSCAN1, ZMAT1, ZMAT3, ZMAT4, ZMYND11, ZNF117, ZNF226, ZNF235, ZNF248, ZNF254, ZNF407, ZNF423, ZNF429, ZNF43, ZNF439, ZNF440, ZNF462, ZNF491, ZNF493, ZNF503, ZNF506, ZNF516, ZNF518A, ZNF521, ZNF536, ZNF565, ZNF586, ZNF608, ZNF609, ZNF618, ZNF654, ZNF703, ZNF710, ZNF711, ZNF736, ZNF782, ZNF823, ZNF827, ZNF85, ZNF875, ZSCAN5A, ZSWIM5, ZSWIM6
Column: NIHMS2136570-supplement-Table_S5.xlsx-Cluster_0-Table_S5

Genes (1192): ABCD3, ABHD12, ABHD17C, ABHD3, ACAT2, ACTL6A, ACYP1, ADAM22, ADCY1, ADCY3, ADD3, ADIPOR2, AFF3, AFG2A, AHI1, AIF1L, AK4, AKT3, ALCAM, ALG8, ALK, ALMS1, ALPL, ALYREF, AMOT, AMOTL1, AMPH, ANAPC11, ANAPC7, ANKRD18B, ANKRD36, ANKRD36C, ANKRD44, ANLN, ANOS1, ANP32B, ANP32E, AP1S1, APAF1, APOLD1, APOO, APPL1, ARHGAP11A, ARHGAP11B, ARHGAP19, ARHGAP26, ARHGAP5, ARHGAP6, ARHGEF10, ARHGEF26, ARHGEF40, ARL13B, ARL6IP6, ARNT2, ARPIN, ARRDC3, ARSB, AS3MT, ASB18, ASF1B, ASPM, ASPN, ASRGL1, ASXL1, ATAD2, ATAD5, ATG16L2, ATG4C, ATP10A, ATRNL1, AURKB, B3GLCT, BANP, BARD1, BCL2, BICC1, BIRC5, BLM, BMAL2, BMI1, BMP2K, BMPR1B, BORA, BRCA1, BRCA2, BRD8, BRI3BP, BRIP1, BTG3, BUB1, BUB1B, BUB3, C14orf132, C18orf54, C1GALT1, C1orf159, C21orf58, C2CD3, C2CD5, C5, C5orf34, CA2, CA8, CACNG4, CADM2, CADPS2, CALML4, CALU, CAMK1D, CAMK4, CARMIL1, CASP8AP2, CAV3, CBFB, CBX1, CBX5, CCAR2, CCDC14, CCDC148, CCDC15, CCDC150, CCDC160, CCDC171, CCDC18, CCDC34, CCDC93, CCN1, CCN2, CCNA2, CCNE2, CCNF, CCP110, CD47, CD99, CDC25C, CDC45, CDC6, CDC7, CDCA2, CDCA3, CDCA4, CDCA5, CDCA7L, CDCA8, CDH11, CDH20, CDH24, CDH4, CDH8, CDK1, CDK14, CDK19, CDK2, CDK5RAP2, CDK6, CDKAL1, CDKN1B, CEBPG, CENPC, CENPE, CENPF, CENPH, CENPI, CENPK, CENPL, CENPM, CENPN, CENPO, CENPP, CENPQ, CENPU, CEP112, CEP128, CEP135, CEP152, CEP162, CEP192, CEP295, CEP41, CEP43, CEP44, CEP55, CEP57, CEP57L1, CEP72, CEP78, CEP85, CEP89, CEP97, CFAP210, CFAP221, CGGBP1, CHAC2, CHAF1A, CHAF1B, CHCHD2, CHD1, CHEK1, CHEK2, CHRNA7, CHST9, CHTF18, CIP2A, CIT, CKAP2, CKAP2L, CKAP5, CKLF, CLBA1, CLCN5, CLGN, CLMN, CLN6, CLSPN, CMC2, CMSS1, CMTM1, CNOT10, CNOT6L, CNRIP1, CNTLN, CNTRL, COA1, COBLL1, COL14A1, COL4A2, COL9A1, COMMD4, CPAP, CPSF1, CPSF7, CREBZF, CRISPLD1, CSE1L, CSRP2, CTCF, CTDSPL, CTDSPL2, CTPS1, CTTNBP2, CTXND1, CXCR4, CYB5B, CYB5R5, CYP46A1, DAB1, DBF4, DBF4B, DBX2, DCAF1, DCK, DCLRE1A, DCLRE1B, DCLRE1C, DCUN1D4, DDAH1, DDIAS, DDX11, DEK, DENND1B, DENND5B, DEPDC1, DEPDC1B, DEPDC5, DGCR8, DGKH, DGKI, DHCR24, DHFR, DIAPH1, DIAPH2, DIAPH3, DIXDC1, DLGAP5, DNA2, DNAAF11, DNAH11, DNAH6, DNAJC9, DNMT1, DOCK10, DOCK5, DPF1, DPP10, DPY19L1, DPY19L2, DPY19L4, DRAXIN, DRC8, DSCC1, DSN1, DTL, DTYMK, DUSP6, DUT, DVL2, DYNC2I2, DYNLT2B, DYRK1A, DYRK4, DZIP1L, E2F2, E2F7, E2F8, ECM2, ECT2, EDA, EED, EEFSEC, EFCAB11, EFHC1, EFL1, ELF2, ELMO1, ELOVL2, ELOVL5, EMB, EME1, EML1, EML5, EMP2, ENOSF1, EPB41L2, EPB41L3, EPHA7, EPS8, ERBB4, ERI1, ERI2, ESCO2, ESPL1, ESR2, EXO1, EXOC6, EXOG, EXOSC9, EZH2, FADS1, FAF1, FAM111B, FAM13B, FAM161A, FAM174B, FAM181A, FAM184A, FAM20B, FANCA, FANCB, FANCC, FANCD2, FANCD2OS, FANCG, FANCI, FANCL, FANCM, FARP1, FAT3, FBLN7, FBN1, FBN2, FBXL5, FBXO5, FCHSD2, FDPS, FEN1, FER, FGF9, FGFBP3, FGFR3, FGGY, FIGNL1, FILIP1L, FIRRM, FKBP5, FMNL3, FNIP2, FOXM1, FOXP1, FRAS1, FREM2, FRMD3, FSIP1, FUS, FUT8, FUT9, FZD1, G2E3, GABPA, GABPB1, GABRG3, GALNT13, GALNT16, GALNT7, GAS1, GAS2L3, GATD1, GEN1, GGH, GINS1, GINS2, GINS3, GINS4, GJC1, GK, GKAP1, GLI2, GLRA2, GLYATL2, GMDS, GMNN, GMPS, GNG4, GPC4, GPC6, GPD2, GPM6A, GPR180, GPR63, GPRIN1, GPSM2, GRID1, GRID2, GSTCD, GTSE1, GUCY1A2, GUCY1B1, GULP1, GUSB, GXYLT1, H1-0, H1-10, H1-2, H1-3, H1-4, H1-5, H2AC11, H2AC12, H2AC13, H2AC14, H2AC15, H2AC16, H2AC17, H2AC19, H2AC20, H2AC21, H2AC4, H2AC6, H2AC7, H2AC8, H2AX, H2AZ1, H2AZ2, H2BC11, H2BC12, H2BC13, H2BC14, H2BC15, H2BC17, H2BC18, H2BC21, H2BC3, H2BC5, H3C1, H3C10, H3C11, H3C12, H3C2, H3C3, H3C4, H3C6, H3C8, H4C11, H4C13, H4C15, H4C2, H4C3, H4C4, H4C5, H4C8, H4C9, HACD2, HADH, HASPIN, HAT1, HAUS1, HAUS2, HAUS4, HAUS5, HAUS6, HAUS8, HECA, HECW2, HELLS, HERC3, HES4, HIRIP3, HJURP, HMGA2, HMGB1, HMGB2, HMGB3, HMGCS1, HMGN1, HMGN2, HMGXB4, HNRNPA3, HNRNPD, HNRNPUL1, HPF1, HS6ST3, HSPA4L, HSPG2, HUNK, ICA1L, ID1, ID3, ID4, IDH2, IDI1, IFT122, IFT25, IFT80, IFT88, IKBIP, IL6ST, ILDR2, ILF3, INCENP, INIP, INSR, INTU, IPO11, IQGAP1, IQGAP3, IRF2BP2, ISYNA1, ITGA2, ITGAV, ITGB1BP1, ITGB3BP, ITPKB, ITPRID2, JADE1, JAM2, JPT2, KANK1, KANSL3, KAT2B, KATNAL1, KAZN, KBTBD2, KCNC1, KCNK2, KCTD9, KDELR2, KIAA1328, KIAA1549L, KIF11, KIF14, KIF15, KIF16B, KIF18A, KIF18B, KIF1C, KIF20A, KIF20B, KIF22, KIF23, KIF24, KIF2C, KIF4A, KIF7, KIFC1, KIT, KITLG, KLHL2, KLHL22, KMT5A, KNL1, KNTC1, LAMA1, LAMA4, LARP1B, LATS2, LBR, LCORL, LGR5, LIG1, LIMCH1, LIMS1, LIN52, LIN54, LIN7A, LIN9, LIPI, LIX1, LMCD1, LMNB1, LMNB2, LNPEP, LPAR1, LPGAT1, LPIN2, LRCH1, LRP11, LRR1, LRRC1, LRRC57, LRRC8C, LRRCC1, LSM3, LTBP1, LTBP4, LUM, LYPD6, MACROD1, MACROH2A1, MAD2L1, MAGI3, MAGOHB, MAMLD1, MAN1A1, MANEA, MAP3K20, MAP3K4, MAPK1IP1L, MAPK4, MARK1, MAST4, MASTL, MBNL1, MBNL3, MBOAT1, MBOAT2, MCM10, MCM8, MCUB, MDC1, MDFIC, MDGA2, MECOM, MED12L, MEF2A, MEGF10, MELK, METTL4, MFSD2A, MGME1, MICAL3, MIS18A, MIS18BP1, MKI67, MLH1, MMS22L, MND1, MNS1, MORC4, MOV10, MPHOSPH9, MPP7, MRE11, MSANTD2, MSH2, MSH5, MSI1, MSL1, MSRB3, MTBP, MTHFD1L, MTMR8, MXD3, MYB, MYBL2, MYCN, MYO5C, N4BP2, NAALADL2, NAB1, NCAPD2, NCAPD3, NCAPG, NCAPG2, NCAPH, NCAPH2, NCR3LG1, NDC1, NDC80, NECTIN3, NEDD1, NEDD4, NEGR1, NEIL3, NEK4, NEMP1, NEMP2, NEO1, NES, NET1, NEXMIF, NFATC2IP, NFATC3, NFYB, NHLRC2, NHLRC3, NIPA1, NKAIN2, NLGN1, NLGN4Y, NMU, NOSTRIN, NOTCH1, NOTCH2, NOTCH3, NPAT, NPHP4, NPPC, NRARP, NRF1, NRG3, NRGN, NSD2, NSD3, NSL1, NSMCE2, NSMCE4A, NT5DC2, NTAQ1, NTN1, NTRK2, NUDT15, NUDT21, NUF2, NUMA1, NUP107, NUP155, NUP205, NUP210, NUP214, NUP35, NUP43, NUP50, NUP58, NUP62CL, NUP85, NUSAP1, ODF2, OGFRL1, OGN, OIP5, OMD, ORC6, OSBPL3, OSBPL6, OVOL2, OXCT1, OXR1, P2RY12, P2RY14, PABIR2, PAG1, PAK6, PALLD, PANK1, PAQR8, PARD3, PARP2, PARPBP, PASK, PAXIP1, PAXX, PBK, PCDH11X, PCDH11Y, PCDH19, PCDH7, PCDH8, PCGF5, PCGF6, PCLAF, PCLO, PCM1, PCNA, PCNT, PCSK5, PDE3B, PDE4B, PDE8A, PDK3, PDLIM3, PDLIM5, PDS5B, PEA15, PEAK1, PEG10, PER2, PGRMC1, PHF1, PHF10, PHGDH, PHLPP1, PHPT1, PHTF2, PHYHIPL, PI4K2B, PIDD1, PIEZO2, PIMREG, PKM, PKP4, PLAGL1, PLCB1, PLCE1, PLEKHA7, PLEKHF2, PLEKHG4B, PLK4, PLPP3, PLSCR4, PLXDC2, PMAIP1, POC1A, POGLUT3, POLA1, POLA2, POLD1, POLD3, POLE, POLE2, POLE3, POLH, POLQ, POPDC1, POU3F2, POU3F3, PPDPF, PPM1D, PPP1R12B, PPP2R3C, PPP3CA, PPP4R4, PPP5C, PRC1, PRDM5, PRELID2, PREX1, PREX2, PRIM1, PRIM2, PRIMA1, PRIMPOL, PRKACB, PRKD1, PRKDC, PROM1, PRR11, PRRT2, PRRX1, PRSS35, PRTFDC1, PRXL2A, PSIP1, PSMC3, PSMC3IP, PTGR1, PTGR3, PTN, PTPN14, PTPRK, PTPRM, PTX3, PURB, PXMP2, QTMAN, RAB3IP, RACGAP1, RAD1, RAD18, RAD21, RAD51AP1, RAD51B, RAD51C, RAD54B, RAD54L, RADX, RAI14, RANBP1, RANBP17, RARB, RARRES2, RASA2, RASAL2, RASSF2, RAVER2, RBBP7, RBBP8, RBBP9, RBL1, RBL2, RBM15, RBPMS2, RECQL4, REDIC1, RELL1, REV1, REXO5, RFC1, RFC3, RFC4, RFC5, RFX2, RGS12, RGS17, RGS7, RHEB, RHNO1, RMI1, RNASEH2B, RNF157, RNF168, RPA1, RPA2, RPA3, RPGR, RPP30, RPRD1B, RREB1, RRM1, RRM2, RTKN2, RTTN, S100PBP, S1PR1, SACK1D, SAE1, SANBR, SAP130, SASS6, SAXO6, SCAPER, SCARA3, SCD, SCD5, SCG5, SCLT1, SCMH1, SCML1, SDC1, SDC2, SEMA5A, SEMA5B, SENP1, SEPHS1, SEPTIN10, SERPINE2, SESTD1, SF3A2, SFI1, SFMBT1, SFRP2, SFXN5, SGMS1, SGO1, SGO2, SH3GL2, SHCBP1, SHROOM4, SIK2, SIMC1, SIN3A, SIPA1L1, SKA1, SKA2, SKA3, SKP2, SLC16A4, SLC16A9, SLC1A4, SLC20A1, SLC23A2, SLC25A21, SLC25A40, SLC2A13, SLC36A4, SLC44A5, SLC4A4, SLC71A2, SLC7A3, SLF1, SLF2, SLITRK5, SMAD3, SMAD6, SMARCC2, SMC1A, SMC2, SMC3, SMC4, SMC5, SMCHD1, SMCO4, SMYD2, SMYD4, SNRNP25, SNTB1, SNX24, SNX7, SOAT1, SOX1, SOX3, SP1, SP3, SP4, SPAG17, SPAG5, SPARC, SPATA13, SPATA33, SPATA6, SPATS2L, SPC24, SPC25, SPCS2, SPDL1, SPIDR, SPIN4, SQLE, SRBD1, SRCAP, SREK1, SRGAP2C, SRP9, SRR, SRRT, SRSF10, SRSF2, SRSF3, SRSF6, SRSF7, ST3GAL3, ST6GAL2, ST6GALNAC3, STAG1, STARD4, STARD9, STAT1, STIL, STIM1, STIM2, STK3, STK39, STON2, STOX1, STRIP2, STRN, STT3B, STXBP6, SUPT16H, SUV39H2, SVEP1, SVIP, SYDE2, SYNE2, SYT10, TACC3, TAF1B, TAFA4, TAFA5, TANC1, TAPT1, TBC1D1, TBC1D2B, TBC1D31, TBL1Y, TCF7, TDRD3, TEAD4, TEDC1, TEDC2, TENM3, TENT4A, TEX15, TFDP1, TGFBR3, THBS1, TIAM1, TICRR, TIMELESS, TJP2, TK1, TMBIM6, TMEM106C, TMEM107, TMEM117, TMEM209, TMEM230, TMEM237, TMEM243, TMEM255A, TMEM38B, TMEM47, TMEM97, TMPO, TMSB15A, TMTC1, TMTC3, TNFAIP8, TNFRSF1B, TONSL, TOP2A, TOP3A, TPGS2, TPX2, TRABD2B, TRAIP, TRHDE, TRIP13, TRIQK, TRPC3, TSEN15, TSHZ2, TTC21B, TTC28, TTF2, TTI1, TTK, TTLL5, TTYH1, TUBA1B, TUBB4B, TUBGCP3, TUBGCP5, TULP3, TYMS, UBA2, UBASH3B, UBE2T, UBR7, UHRF2, UMAD1, UNC119B, USP1, USP12, USP28, USP37, UTRN, VEPH1, VOPP1, VRK1, WDHD1, WDPCP, WDR17, WDR62, WDR76, WDR90, WEE1, WSB2, WWC2, WWOX, XPC, XRCC2, XRCC4, XXYLT1, XYLB, XYLT1, YAP1, YEATS4, YPEL1, ZBTB25, ZC3H12B, ZDHHC2, ZDHHC20, ZFP36L1, ZFPM2, ZGRF1, ZNF107, ZNF276, ZNF331, ZNF367, ZNF441, ZNF492, ZNF519, ZNF551, ZNF625, ZNF682, ZNF695, ZNF704, ZNF709, ZNF714, ZNF724, ZNRF2, ZRANB3, ZWINT
Column: NIHMS2136570-supplement-Table_S5.xlsx-Cluster_1-Unnamed_0

Paper: PMC12834227 (part 3 of 6)
